Paper: PMC4149353 (part 3 of 7)
Gene lists read by software from the paper's tables and supplementary files (Rummagene). Names were converted to human gene symbols, whatever the organism studied; row order is not kept.

Column: pone.0102909.s002.xlsx-S_Nigra_PD_DOWN-Symbol
Caption: **Table S2**  DEG lists for microarray. (XLSX)  Click here for additional data file
Genes (1177): AAGAB ABCD3 ABCE1 ABTB3 ACADM ACADSB ACHE ACLY ACOT7 ACP2 ACSL6 ACSM5 ACTA2 ACTR10 ACTR6 ACVR1C ADAMTS18 ADGRL2 ADH5 ADISSP ADK ADRA2A AGK AGL AGTPBP1 AGTR1 AKAP12 ALDH1A1 ALG14 AMIGO2 AMPH ANAPC10 ANAPC13 ANK1 ANKRD29 ANKRD30BL ANKRD34C ANKRD39 ANKRD50 ANKRD55 ANKRD6 ANKS4B ANO3 ANO5 ANXA1 ANXA3 ANXA6 APBA1 APC APEH APLNR APOC1 APOO APOOL ARFGEF2 ARHGAP24 ARHGAP36 ARHGAP44 ARHGEF9 ARID4A ARL1 ARL6 ARMCX1 ARMCX5 ARRDC4 ASB5 ASIC2 ASL ASMTL ASS1 ASXL2 ASXL3 ATAD1 ATL1 ATP1A3 ATP5F1A ATP5F1C ATP6V1A ATP6V1B2 ATP6V1C1 ATP6V1G1 ATP6V1H ATP7A ATP8A2 ATP8B4 ATXN10 ATXN3 AUH AZI2 AZIN1 B3GALNT1 B3GNT2 B4GALT6 BABAM2 BASP1 BBOF1 BBS12 BBS5 BBS7 BCAP29 BCAS2 BCAT1 BCL2L13 BCLAF3 BDNF BEND4 BEX1 BEX2 BEX5 BLOC1S2 BLOC1S6 BMP2K BMPR2 BNC2 BPGM BRCC3 BTBD8 BZW2 C12orf43 C17orf58 C18orf21 C1D C1QTNF4 C22orf42 C2orf80 C3orf38 C4orf33 C5AR1 C5orf22 C9orf72 C9orf85 CACNA1E CACNA2D2 CACNA2D3 CACNB3 CACNG3 CADPS CADPS2 CALB1 CALB2 CALN1 CALY CAMK1G CAMKMT CAP2 CAPZA2 CARF CBLN1 CBLN2 CBLN4 CCDC170 CCDC184 CCDC191 CCDC6 CCDC85A CCK CCKBR CCL2 CCN1 CCNA1 CCNE2 CCNH CCT6B CD200 CD55 CD69 CDC27 CDC37L1 CDC42 CDH11 CDH13 CDH8 CDK5R2 CDK8 CDKN3 CDO1 CEACAM21 CELF4 CELF5 CEP15 CEP41 CERS6 CES2 CFAP119 CFAP126 CFAP263 CFAP299 CFAP300 CFAP52 CFAP68 CFAP95 CGREF1 CH25H CHCHD6 CHD5 CHGA CHGB CHL1 CHODL CHRM5 CHRNB3 CIMAP3 CIRBP CITED1 CLEC3B CLGN CLIP3 CLSTN2 CLTCL1 CMAS CMPK2 CMSS1 CNIH3 CNOT9 CNTFR CNTN1 COG1 COL12A1 COLEC12 COPG2 COPS3 COPS4 CORO2A CPNE5 CRACD CRHBP CRISPLD1 CRYM CRYZL1 CSMD3 CSRNP3 CTH CTHRC1 CTSO CTSV CTXN3 CUEDC1 CUX2 CX3CL1 CX3CR1 CXCL12 CXCL14 CXCL2 CXCL8 CYB561 CYB5B CYB5R1 CYBB CYP27C1 CYP2S1 CYP4X1 DAAM1 DACH1 DACH2 DAPL1 DAW1 DCAF12L2 DCAF13 DCC DCLK1 DCPH1 DCTN6 DCUN1D5 DCX DDC DDHD2 DDX25 DENR DGKI DHDDS DHRS11 DHX36 DHX57 DIRAS3 DISP2 DKK1 DLAT DLD DLK1 DMAC2L DMD DMTN DMXL2 DNAAF6 DNAI3 DNAJB14 DNAJB9 DNAJC10 DNAJC15 DNAJC18 DNAJC19 DNAJC27 DNAJC6 DNAL1 DNM1 DNM1L DOK5 DOK6 DOP1A DPH3 DPP10 DPYSL3 DRD2 DSTN DTD2 DYNC1I1 DYNC1LI1 DYNC2H1 DYNC2LI1 DYNLL2 DYNLRB2 DYNLT3 EAF1 EBF1 EBF3 ECEL1 ECM2 ECRG4 EDEM1 EDN1 EDNRA EEF1AKMT2 EEIG2 EFHB EGR1 EGR3 EID2 EID2B EIF2S3 EIF3J EIF4E EIF5A2 ELAPOR1 ELAVL2 ELAVL4 ELOC ELOVL2 ELOVL4 EMB EN1 ENC1 ENOSF1 ENTPD3 ENY2 EPCAM EPDR1 EPHA5 EPHA7 ERC2 ERCC6L2 ETNPPL EXOC8 F12 F13A1 F2RL2 F3 FABP7 FADS1 FAM110C FAM161B FAM167A FAM174A FAM177A1 FAM184A FAM91A1 FAR2 FARSB FASTKD3 FAXC FBLL1 FBXL16 FBXL2 FBXO16 FBXO9 FGF12 FGF13 FGGY FHL1 FHOD3 FJX1 FKBP14 FKBP1B FKTN FNDC9 FOLH1 FOS FOXA1 FOXA2 FPR1 FRG1 FRMD3 FRRS1L FSTL5 FUNDC1 FZD3 FZD6 GABBR2 GABRA1 GABRA2 GABRA4 GABRB1 GABRB3 GABRG1 GABRG2 GABRG3 GAD1 GADD45A GAL GAP43 GARIN5A GARNL3 GBE1 GBP1 GCC2 GCH1 GCLM GDA GDAP1 GFM1 GFRA1 GGTA1 GHITM GJB6 GLA GLIPR1 GLRB GLRX3 GLT1D1 GMFB GNAL GNB5 GNG2 GNG3 GNG4 GNPDA2 GPATCH2 GPC5 GPCPD1 GPD1 GPHN GPR183 GPR19 GPR26 GPR83 GPR84 GPR88 GPRC5A GPRIN3 GPX3 GRIN2A GRP GRPEL2 GSK3B GSKIP GSPT2 GSS GSTM5 GSTZ1 GUCY1B1 GUF1 GXYLT2 GYG1 GYG2 HBB HBS1L HDC HERC6 HEY1 HGSNAT HIGD1A HIPK3 HLA-DRB1 HMGCLL1 HMGCS1 HOATZ HOMER1 HPCAL4 HPRT1 HPSE2 HS2ST1 HS3ST2 HS6ST2 HSDL2 HSPA12A HSPA13 HSPA4L HTR2A HTR2C IARS1 ICAM1 ID4 IDNK IFI44L IFT52 IFT54 IGF1 IGFBP3 IGSF1 IGSF10 IL13RA2 IL1B IL33 IMMT IMPA1 IMPACT INA INPP4B INSIG1 INSM1 INSM2 INTU IRAG1 ISCA1 ISL1 ITFG1 ITIH2 ITPR1 JAKMIP1 JPH4 KANK4 KCNB1 KCNE5 KCNIP1 KCNIP4 KCNJ6 KCNN3 KCNS3 KCNT2 KIAA0319 KIF2A KIF3A KIF9 KIFAP3 KLF10 KLHL1 KLHL13 KLHL7 KPNA2 KPNA5 KRT222 KYAT3 L1CAM LAMP5 LBH LCLAT1 LCP1 LDB2 LEPROT LIAT1 LIN7B LIX1 LMBR1 LMCD1 LMO3 LNX1 LOC728392 LPO LRFN5 LRRC17 LRRC34 LRRC3B LRRC40 LRRC49 LRRC57 LRRK2 LRRN3 LRRTM2 LSM5 LSM6 LUZP2 LXN LY6H LYPD1 LYPLA1 LYRM9 LYSMD1 MACROD2 MAD2L1 MAGED1 MAGEE1 MAGEL2 MAGI3 MAK16 MAL2 MANEAL MANSC1 MAP2 MAP7D2 MAP9 MAPK9 MBIP MCAT MCC MCTP1 MDH1 MDH1B MDH2 ME1 ME2 MEAF6 MECR MED4 MED7 MEST METTL1 MFSD1 MFSD6 MGP MINDY3 MKX MLF1 MLLT11 MMD MN1 MNDA MNS1 MOAP1 MPPED2 MRPL13 MRPL15 MRPL30 MRPL42 MRPL50 MRPS25 MSH2 MTCH2 MTMR7 MTPAP MXRA7 MYC MYG1 MYL5 MYO5A MYRIP MYT1L NAF1 NANOS1 NAP1L2 NAP1L3 NAP1L5 NAPB NBEA NCEH1 NCF2 NDN NDRG4 NDUFA5 NEB NECAB1 NECAP1 NEFH NEFL NEFM NEGR1 NELL2 NETO2 NEXMIF NHLRC3 NIPSNAP1 NIPSNAP2 NIPSNAP3B NIT2 NKAIN3 NKAIN4 NMD3 NME1 NME5 NMNAT2 NNAT NNT NOPCHAP1 NPM1 NPNT NPTN NPY1R NR4A2 NRAS NRGN NRIP3 NRSN1 NRXN3 NSF NSG1 NSG2 NTN4 NTSR1 NTSR2 NUBPL NUDT11 NUDT21 NWD2 NXPH1 OAT OCIAD2 OCRL OGFOD1 OLFM3 OLR1 OMD OMG OPA1 OPALIN OPRK1 OR2L13 OSBPL10 OSCP1 OSTC OTP OXT P2RY12 P2RY14 PACRG PAK3 PAK6 PAM PAPPA PARL PARM1 PARP8 PBLD PBX1 PCBD2 PCDH10 PCDH18 PCDH8 PCDHAC2 PCLO PCMT1 PCP4L1 PCSK1 PCSK2 PCYOX1L PDE1A PDE8B PDIA3 PDZRN4 PEG10 PENK PEX3 PEX7 PFDN4 PFKM PGAP1 PGAP4 PGM2L1 PHF23 PHKB PHLDA2 PHLPP2 PID1 PIGZ PIK3C2A PIP4P2 PIP5K1B PITPNM3 PJA2 PKIB PLAA PLBD2 PLCB1 PLCB4 PLCXD3 PLD5 PLEKHA5 PLEKHB2 PLGRKT PLK2 PLPP3 PLPPR4 PMCH PNMA2 PNMA8A PNO1 PNOC PNPLA4 POMP PPA2 PPFIA2 PPIA PPIP5K2 PPM1E PPP1R14C PPP1R2 PPP2R3A PPTC7 PRELID3B PREPL PRKAA1 PRKAR2B PRKCI PRLHR PRMT6 PRMT9 PRPF18 PRPS1 PRSS23 PRXL2B PSMA3 PSMA5 PSMC2 PSMD1 PSMD12 PSMG1 PTBP2 PTCD2 PTDSS1 PTGR1 PTGS2 PTPRG PTPRN PTPRN2 PTPRO PTS PTX3 PYGL PYROXD1 QPCT RAB11A RAB18 RAB1A RAB27B RAB2A RAB3A RAB3B RAB3C RAB3GAP1 RAB6B RAD23B RADX RAI2 RALYL RANBP9 RAP1GAP RAP1GAP2 RAPH1 RARS1 RBFOX2 RBKS RBM11 RBM24 RBM3 RBMS1 RBMS3 RBMXL1 RBP4 RCAN2 RCN2 RCOR3 RDH12 REEP1 RERG RERGL RET RFK RFTN1 RGS17 RGS2 RGS22 RGS4 RGS5 RGS7 RIIAD1 RIMBP2 RIMS1 RIMS2 RIOK1 RIPOR2 RIT2 RMDN1 RMND1 RND1 RND3 RNF115 RNF128 RNF14 RNF150 ROBO2 ROCK2 RPAP3 RPE65 RPGRIP1L RPH3A RPS27A RRAGB RSAD2 RSPH1 RSPO2 RTCA RTL9 RTN1 RTN4IP1 RUNDC3B RWDD2B SC5D SCFD1 SCFD2 SCG2 SCG3 SCN2A SCN3A SCN3B SCN7A SCN8A SCOC SCYL2 SDC1 SDC2 SDHAF4 SDR16C5 SDS SEC23A SEC24A SEC61A2 SEH1L SELE SELL SEMA3G SEMA6D SERINC1 SERINC3 SERPINB9 SERTM1 SETD9 SEZ6L SFRP2 SGIP1 SGTB SHANK2 SHISAL1 SHOC2 SIAH3 SKAP2 SKIC3 SKIC8 SLC10A4 SLC12A5 SLC16A14 SLC16A6 SLC18A2 SLC19A2 SLC1A2 SLC22A4 SLC25A12 SLC25A3 SLC25A32 SLC25A40 SLC25A46 SLC2A13 SLC30A10 SLC30A9 SLC32A1 SLC35A3 SLC35D3 SLC35F1 SLC35G2 SLC38A1 SLC47A2 SLC4A4 SLC4A8 SLC6A1 SLC6A3 SLC8A1 SLC8A2 SLC9A6 SLCO1C1 SLIT1 SLIT2 SLITRK4 SLITRK5 SLK SLX9 SMAP1 SMC2 SMOC2 SMPDL3A SMPX SMYD3 SNAP25 SNAPC3 SNCA SNCG SNX10 SNX14 SNX16 SNX4 SORBS2 SOX11 SPA17 SPAG1 SPAG6 SPARCL1 SPATA20 SPCS1 SPCS3 SPIN4 SPINT2 SPMIP6 SPRTN SPRYD7 SRBD1 SRD5A1 SRFBP1 SRR SRSF12 SST SSTR1 ST6GALNAC5 STAT1 STAT4 STMN2 STMN3 STON1 STRAP STS STX18 STXBP1 STXBP5 SUB1 SUCLA2 SUDS3 SULF1 SUMO3 SUSD1 SUSD5 SV2A SVOP SYAP1 SYNC SYNGR3 SYNJ1 SYNPO2 SYNPR SYT1 SYT13 SYT14 SYT17 SYT4 SYT6 SYTL2 TAC1 TAF4B TAF9B TAFA1 TAFA2 TAGLN3 TANK TBC1D19 TBC1D30 TBC1D7 TBC1D9 TCEAL7 TCP11L1 TCTN3 TET1 TEX26 TH TIMM10B TIMM17A TIMM23 TIMM8A TMEM100 TMEM128 TMEM130 TMEM132B TMEM135 TMEM158 TMEM168 TMEM17 TMEM196 TMEM200A TMEM231 TMEM255A TMEM35A TMEM69 TMTC2 TMX4 TNC TNFAIP3 TNFSF10 TNIK TOMM20 TOX2 TPBG TPGS2 TRAM1L1 TRAPPC13 TRAPPC2L TRAPPC6B TRDMT1 TRIM37 TRIM48 TRMT10C TRNP1 TSLIG3B TSNAX TSPAN13 TSPYL5 TTC12 TTC19 TTC33 TTC39A TTC5 TTC8 TTR TUB TUBA1A TUBA4A TUBB2A TUBB2B TUBB3 TUBB4B TUBGCP4 TUBGCP5 TUSC3 TXNDC9 UBASH3B UBE2K UBE2N UBE2Q2 UBE2T UBE2V2 UBLCP1 UBXN8 UCHL1 UCHL5 UEVLD UGCG UHMK1 UNC13C UNC80 UPRT USH1C USP13 USP14 UST UTP11 UTRN VAMP4 VAT1 VAT1L VAV3 VCAM1 VDAC3 VEZT VGLL3 VPS13A VPS4B VRK1 VSNL1 VSTM2L VWA5A VWA8 WBP11 WDR17 WDR35 WDR47 WDR54 WNK3 XK XKR4 XPR1 YWHAZ ZACN ZBBX ZBTB26 ZBTB8A ZC2HC1A ZCCHC12 ZNF136 ZNF43 ZNF596 ZNF622 ZNRD2 ZRANB3 ZW10 ZWILCH ZWINT

Column: pone.0102909.s002.xlsx-Cortex_DLB_UP-Symbol
Caption: **Table S2**  DEG lists for microarray. (XLSX)  Click here for additional data file
Genes (1610): AARS1 ABCA2 ABCB6 ABCG2 ABHD17B ACACA ACAT2 ACBD5 ACER3 ACSL1 ACSS2 ACTL6A ACVR2B ACYP2 ADA ADAM10 ADAM32 ADAMTSL2 ADAT1 ADGRA3 ADIPOR2 ADORA2A ADSS2 AFG1L AFG2A AFMID AGAP1 AGGF1 AGO2 AGO3 AGTPBP1 AHSA1 AIF1L AIMP1 AK2 AKAP19 AKAP7 AKNAD1 AKTIP ALAD ALG10 ALG12 ALG2 AMER2 AMFR ANAPC16 ANGPT2 ANKIB1 ANKRD12 ANKRD13B ANKRD18A ANKRD23 ANKRD37 ANKRD40 ANKRD40CL ANKZF1 ANLN ANO4 ANP32B ANXA2R AOAH AP3B1 APC APLN APLP1 APOC1 AQP1 AR ARAP1 ARAP2 ARHGAP11A ARHGAP22 ARHGAP23 ARHGAP5 ARHGAP9 ARHGEF10 ARHGEF37 ARL6IP6 ARMC6 ARRDC2 ARSA ASAP2 ASCC1 ASIC3 ASPA ASPDH ASPHD1 ASPNAT ASXL2 ATAD3C ATE1 ATG4B ATG4C ATM ATOSA ATP10B ATP11A ATP2C2 ATP8A1 ATPSCKMT AZGP1 B3GAT3 B4GALNT4 BANP BARD1 BAZ1A BAZ1B BBS9 BCAS1 BCCIP BCL2L11 BDH2 BEST1 BFAR BHLHE41 BIN1 BIN2 BLID BOD1L1 BOK BORCS6 BPTF BRCA1 BRD7 BRMS1 BTBD7 BTBD8 BUB3 C10orf62 C10orf90 C12orf76 C14orf93 C15orf61 C16orf46 C16orf78 C18orf54 C1GALT1 C1GALT1C1 C1QTNF9 C1orf198 C21orf91 C2orf15 C2orf69 C3 C6orf52 C9orf85 CA14 CA2 CAB39L CABYR CADM4 CAPN2 CAPN3 CARF CASC3 CBFB CBS CBX3 CCDC110 CCDC136 CCDC146 CCDC148 CCDC25 CCDC69 CCDC7 CCDC77 CCDC88A CCDC90B CCDC91 CCL2 CCNA2 CCNE2 CCNQ CCP110 CD22 CD34 CD82 CD83 CDC14B CDC42BPA CDC42EP1 CDC42EP2 CDH19 CDH20 CDH26 CDK18 CDK19 CDK5RAP2 CDK6 CDK8 CDKL2 CDKL3 CDKN2C CDR2L CDYL CECR2 CENPI CENPN CENPO CEP104 CEP128 CEP152 CEP350 CEP70 CEP85 CERK CERS1 CERS4 CFAP410 CFAP53 CFAP68 CFDP1 CGA CGN CHAC2 CHCHD5 CHD2 CHD4 CHD7 CHDH CHGA CHI3L1 CHMP7 CHN2 CHORDC1 CHRM5 CHRNA5 CHST6 CHUK CHURC1 CIAO2A CIAO2B CILK1 CIPC CKLF CKS2 CLASRP CLC CLCA4 CLCN4 CLCN7 CLDN9 CLDND1 CLIP2 CLIP4 CLMN CLN6 CLN8 CMC1 CMPK1 CMTM1 CNDP1 CNGA4 CNKSR1 CNKSR3 CNOT11 CNTN2 CNTNAP4 CNTRL COBL COL9A2 COLGALT2 COX20 COX5B COX8C CPA2 CPM CPNE2 CPOX CPPED1 CPQ CPSF2 CPSF3 CRB2 CREB5 CREBRF CRHBP CRTC2 CRY1 CRYAB CRYBG3 CRYZ CRYZL1 CSF1 CSF2RA CSGALNACT2 CSPP1 CSRP1 CTNNA3 CTNS CTPS1 CUTC CXCR4 CYB5R2 CYP20A1 CYP27A1 CYP2A6 CYP2J2 CYP51A1 CYSLTR2 CYTH1 DBI DCAF17 DCUN1D1 DCUN1D4 DCUN1D5 DDB2 DDIT3 DDIT4L DDX19A DDX55 DEFB118 DENND11 DEPTOR DEXI DFFA DGKD DHCR24 DHCR7 DHRSX DHX15 DHX37 DICER1 DIP2B DIP2C DIPK1C DIS3L DLAT DLC1 DLG1 DLL1 DMRT3 DNA2 DNAJB1 DNAJB2 DNAJB6 DNAJC2 DNAJC21 DNAJC28 DNHD1 DNM2 DNM3 DNMT1 DOCK1 DOCK10 DOCK5 DONSON DOT1L DPP9 DPY19L1 DPYSL5 DRC8 DRC9 DSCAML1 DSCC1 DSEL DST DTD2 DUSP10 DUSP7 DYNC1LI2 DYSF EBLN2 EEIG1 EFCAB14 EFHD1 EGF EHMT1 EID3 EIF3E EIF5 EIF5B ELAPOR2 ELAVL3 ELF2 ELMOD3 EMC2 EME1 EML2 EMSY ENDOU ENO3 ENOX1 ENOX2 ENPP2 ENPP4 EPB41L4A EPCAM EPHX1 EPM2A EPN2 EQTN ERAP2 ERBB3 ERBIN ERMN ERMP1 ESCO1 ESF1 ETV4 EVI2A EVI2B EVI5 EXOC5 EXOSC1 EYA4 FA2H FABP6 FAIM FAM107B FAM124A FAM13B FAM161A FAM171A1 FAM177A1 FAM185A FAM217B FAM219A FAM221A FAM53B FAN1 FANCB FANCC FANCL FASN FASTKD1 FBXL4 FBXO15 FBXO2 FBXO45 FBXW4 FCHO1 FDFT1 FEM1A FEZ1 FGF1 FGFR2 FHDC1 FIGN FIGNL1 FIRRM FIS1 FJX1 FLVCR1 FMNL2 FNIP1 FNTA FOXN2 FOXO4 FOXRED2 FRAT1 FRMD4B FRMD5 FRYL FSAF1 FSHB FTH1 FTSJ1 FTSJ3 FUT5 FUT8 FXR1 FZD8 GAB1 GAB2 GABPA GABPB1 GABRQ GABRR2 GAL3ST1 GALK2 GALNT6 GALNTL5 GANC GAR1 GAREM2 GAS2 GATM GCA GCLM GCNA GDF11 GHRH GIN1 GIPR GJB1 GKAP1 GLDN GLRA1 GLTP GMFB GOLGA4 GOLGA7 GPAT4 GPATCH1 GPATCH4 GPER1 GPR108 GPR37 GPR85 GPRC5B GPSM2 GPT2 GREB1L GREM1 GREM2 GRIN2C GRK4 GRM3 GSTT1 GSTZ1 GTF2E1 GTF3A GTF3C5 GTPBP6 GXYLT2 GZF1 H2AZ2 H4C2 HAPLN2 HARBI1 HAT1 HAUS6 HBP1 HBS1L HDAC11 HDDC2 HEATR5A HENMT1 HHIP HIBADH HID1 HIGD1B HILPDA HINT3 HIP1 HIP1R HIPK2 HLA-DRB1 HMBOX1 HMBS HMGB3 HMGN3 HMGN5 HNRNPH3 HOOK3 HPR HPS4 HPS6 HSD11B1 HSD17B3 HSPA1A HSPA1B HSPA1L HSPA2 HSPA4 HTATIP2 HYCC1 HYLS1 ICE2 ICOSLG IFFO2 IFIH1 IFIT2 IFRD1 IGIP IGLON5 IKZF5 IL17RB IL1RAPL1 INF2 ING5 INPP1 INPPL1 INSR INTS1 INTS7 INTS8 INVS IP6K3 IPO13 IQGAP1 IQUB IRAK2 IRF8 ISOC1 ISY1 ITCH ITGA2 ITGB3BP ITGB8 ITPKB IVNS1ABP IWS1 JADE3 JAKMIP2 JAKMIP3 JMJD6 KANK1 KANSL2 KATNBL1 KAZN KBTBD2 KCNE4 KCNH8 KCNJ10 KCNJ2 KCNJ9 KCNMB4 KCNN3 KCNRG KCTD11 KDM1B KDM3A KDSR KEAP1 KEL KIAA0930 KICS2 KIF13A KIF13B KIF1B KIF1C KIF21A KIF2A KIF5A KIF5B KIF5C KIF6 KIR3DL2 KIZ KLF15 KLHDC1 KLHL1 KLHL21 KLHL32 KLHL4 KLHL5 KLK14 KLK6 KNOP1 KNSTRN KPNA5 KPTN KRABD2 KRCC1 KRI1 KRT33B KRTAP9-4 KTN1 L3MBTL4 LACC1 LACTB2 LAGE3 LAMB3 LAMP2 LARP6 LARP7 LAYN LCMT2 LCOR LCORL LDB3 LDLR LEAP2 LEO1 LGI3 LGR5 LHPP LIFR LILRB4 LIMCH1 LIPA LIPE LIPT1 LLGL1 LMTK1 LPAR1 LPCAT2 LPL LRCH4 LRP2 LRP4 LRRC1 LRRC31 LRRC63 LRRCC1 LSM6 LSMEM1 LSS LTV1 LYAR LYG1 LYPLA1 LYPLAL1 LYRM1 LYSMD1 LZIC MACF1 MAD2L1 MAG MAGEL2 MAL MAN2A1 MAN2A2 MANBA MAP1LC3B MAP3K11 MAP4K4 MAP4K5 MAP6D1 MAP7 MAPK7 MAPKAPK3 MATN2 MBP MBTD1 MC1R MCF2L MCF2L2 MCM7 MCUR1 MED11 MEGF10 MEGF9 MEIS1 METTL1 METTL25 METTL5 MFAP3L MFSD11 MGA MGME1 MIB1 MICA MICALL2 MID1IP1 MIEF1 MIER3 MIGA1 MIGA2 MINAR1 MINDY1 MINDY2 MIS12 MISO1 MITD1 MIX23 MLKL MND1 MOB3B MOBP MOG MORC3 MOSPD2 MPC1 MPHOSPH10 MPPE1 MRPL22 MRPL46 MRPL48 MRPL52 MRPS12 MRPS18C MRPS35 MRPS6 MSANTD2 MSANTD4 MSH6 MST1 MT1F MT1G MT1M MT1X MT4 MTCL2 MTERF1 MTFR1 MTHFD2L MTIF2 MTIF3 MTMR10 MTMR14 MTOR MTSS2 MTURN MTUS1 MVB12B MYBL1 MYL5 MYLIP MYO1E MYO5B MYO9B MYOT MYRF MYRFL MYRIP NAA15 NAA16 NAA38 NACC2 NAIF1 NAP1L1 NAP1L4 NARS2 NASP NCAPD2 NCAPD3 NCKAP5 NDE1 NDP NDUFS2 NEB NEFH NEK1 NEK7 NEO1 NFASC NFATC2 NFATC3 NFIB NFKB1 NFKBIB NFYA NFYB NGDN NGFR NINJ2 NIPA1 NIPAL3 NIPAL4 NKX2-2 NMNAT1 NOAZFP NOB1 NOC3L NOL7 NOL8 NOP14 NOP16 NPC1 NPHS2 NQO1 NR0B1 NR1H4 NRIP2 NSMCE4A NSRP1 NTAN1 NTAQ1 NUBPL NUP58 NUPR1 NXPE3 OARD1 OBP2B ODAD3 OGFOD2 OLIG1 OLIG2 OLR1 OMA1 OR10H1 OR2J3 OR2K2 OR7A5 OR7C1 ORAI2 OSBPL2 OSGEPL1 OTUD4 OTUD6B OTUD7B OTULIN OXNAD1 P2RX7 P2RY12 P3H2 PAAF1 PABIR2 PACC1 PADI2 PALM2AKAP2 PALS1 PAN2 PAPOLA PAPSS1 PAQR4 PAQR6 PARP16 PARVG PAXBP1 PCCA PCDH10 PCDH17 PCDH9 PCF11 PCLAF PCP4 PCSK6 PDE1C PDE4B PDE6B PDE8A PDE9A PDGFA PDIK1L PDZD8 PEDS1 PEG10 PELI2 PELI3 PES1 PEX2 PEX5 PEX5L PFDN2 PFKFB3 PFKP PGAM2 PGBD2 PGBD3 PHACTR3 PHACTR4 PHC3 PHF19 PHF21A PHGDH PHLDA3 PHLDB1 PHLPP1 PHYH PICALM PIEZO2 PIGC PIGU PIGV PINX1 PIP4K2A PIR PIWIL4 PKIB PKP4 PLA2G10 PLA2G4C PLA2G6 PLAAT3 PLCG1 PLCL1 PLD1 PLD5 PLEKHA7 PLEKHB1 PLEKHG3 PLEKHH1 PLEKHM1 PLEKHM2 PLIN3 PLOD2 PLOD3 PLPP2 PLXNB1 PLXNB3 PLXND1 PMCH PMM2 PMS1 PNN PNO1 PNPLA3 PNPLA6 PNPT1 POC1B POFUT4 POGK POLA1 POLDIP3 POLG2 POLI POLR2I POLR3G POMT2 POPDC1 POPDC3 POU3F2 PPARA PPFIBP2 PPID PPIL4 PPM1B PPP1CC PPP1R15B PPP1R21 PPP2CB PPP2R3A PPP2R3C PPP2R5A PPRC1 PPTC7 PRDM4 PRELID2 PREX1 PRIM1 PRIMA1 PRKCQ PRKD1 PRKX PRMT2 PRMT3 PROX1 PRPF18 PRPF38B PRPSAP2 PRR5L PRRG1 PRRG2 PRUNE2 PSAT1 PSEN1 PSG3 PSG5 PSMC3IP PSMD4 PSME3IP1 PSMG3 PSPH PTGES3 PTP4A2 PTPN11 PTPRD PTPRK PUM3 PUS7 PXK PYGO2 QDPR QKI QRICH2 QSOX2 R3HCC1L RAB29 RAB39B RAB3IP RAB42 RAB9A RABEP1 RAD1 RAD51B RAD52 RALGDS RALGPS1 RAP1A RAP1GDS1 RAPGEF3 RAPGEF5 RARS1 RASGRP3 RASSF2 RBBP8 RBL1 RBM17 RBM28 RBP7 RCBTB1 RCVRN RDX RELA RENBP REPS2 RET REXO4 RFC4 RFTN2 RGCC RGS9BP RHBDD1 RHBDL2 RHOBTB1 RHOQ RILPL1 RIPK1 RMND5A RNASEH1 RNASEH2B RNASET2 RND2 RNF114 RNF125 RNF13 RNF130 RNF138 RNF141 RNF168 RNF169 RNF213 RNF214 RNF220 RPAP2 RPL13 RPL22 RPL27A RPP25L RPRD1A RPS19BP1 RPS27A RPS27L RPS6KA4 RPS6KA5 RRS1 RSF1 RSPO3 RTKN RTL9 RTTN RYBP SACS SAFB2 SALL1 SAMD13 SAMD4A SANBR SAP30L SAR1B SASH1 SASS6 SAXO1 SC5D SCD SDCCAG8 SECISBP2L SELENOP SEMA4D SEMA7A SENP2 SENP6 SEPSECS SERAC1 SERPINA5 SERPINB9 SERTAD2 SETD2 SF3B2 SFMBT2 SFRP1 SGCG SGMS1 SGO2 SH3BGR SH3BP4 SH3GL3 SH3KBP1 SH3PXD2B SH3TC2 SHC4 SHKBP1 SHPK SHPRH SHROOM4 SHTN1 SIK3 SIPA1 SIRT1 SIRT2 SKA2 SLAIN1 SLC12A2 SLC17A6 SLC18A3 SLC22A15 SLC24A2 SLC25A1 SLC25A13 SLC25A16 SLC25A26 SLC25A48 SLC27A1 SLC27A6 SLC29A3 SLC30A1 SLC30A4 SLC30A6 SLC35D2 SLC35D3 SLC35E4 SLC36A4 SLC37A2 SLC38A9 SLC39A11 SLC43A3 SLC44A1 SLC45A3 SLC4A11 SLC5A11 SLC5A3 SLC5A6 SLC61A1 SLC6A12 SLC6A9 SLC7A1 SLC7A6OS SLC9A9 SLCO1A2 SLCO3A1 SLF2 SLTM SMAD7 SMARCC1 SMC4 SMC6 SMG5 SMG9 SMIM5 SMU1 SMYD2 SMYD5 SNAP23 SNRNP35 SNRNP48 SNX16 SNX19 SNX25 SNX27 SNX30 SNX6 SOCS4 SOCS6 SORCS2 SOS2 SOX10 SP110 SPACA6 SPACDR SPAG8 SPAG9 SPART SPAST SPATA13 SPATA6 SPDL1 SPECC1 SPECC1L SPEF1 SPIRE1 SPOCK3 SPRED1 SPRING1 SPRR2G SPRTN SPSB1 SQLE SRA1 SRCIN1 SREBF1 SRFBP1 SRPK3 SSB SSH2 SSNA1 SSU72 ST18 ST7L ST8SIA1 STAG3 STAMBP STARD10 STARD13 STARD9 STEAP1B STH STIL STIP1 STK39 STK4 STOX2 STPG4 STX4 STXBP3 SUN2 SUPT3H SURF1 SUZ12 SVIP SWT1 SYAP1 SYCE2 SYNDIG1 SYNE3 SYNJ2 SYT2 SYT9 SYTL2 TACR3 TADA2A TAF12 TAF13 TAF3 TAF7 TAFA4 TANGO2 TARS1 TARS3 TASOR TBC1D12 TBC1D2 TBC1D31 TBC1D9B TBCEL TBL1X TBX6 TCEAL9 TCEANC2 TCFL5 TCP11L2 TDO2 TDRD3 TDRD7 TECPR2 TESK2 TEX30 TEX47 TF TFAM TFAP4 TFDP2 TFEB TFPT TGFA TGFB3 THAP2 THAP5 THAP6 THAP9 THBS2 THEMIS TIAM1 TIGD2 TIMELESS TIMM10B TIMM21 TIMM8B TIPIN TJAP1 TKT TLE4 TLK2 TLL2 TLR7 TM4SF18 TMC6 TMC7 TMCC1 TMCC2 TMCC3 TMEFF2 TMEM116 TMEM119 TMEM165 TMEM170A TMEM184B TMEM185B TMEM192 TMEM243 TMEM255A TMEM260 TMEM31 TMEM63A TMEM64 TMEM74 TMF1 TMT1B TMTC2 TMTC4 TMX1 TMX2 TNFAIP6 TOGARAM1 TOMM40L TOP1MT TOP3B TOPORS TP53INP2 TP53TG5 TPCN1 TPD52L1 TPRN TRAF3IP3 TRAK2 TRAPPC10 TRIL TRIM2 TRIM41 TRIM52 TRIM59 TRIM8 TRIP10 TRMT10A TRMT13 TRPC4 TRPM6 TRPV1 TRPV3 TRPV5 TSC22D4 TSEN15 TSGA10 TSPAN15 TSR1 TSSK6 TTC1 TTC23 TTC32 TTC39A TTI2 TTL TTLL7 TTLL9 TTYH2 TUBD1 TULP4 TXNDC9 TYK2 TYMS UAP1L1 UBAC1 UBE2D2 UBE2F UBE2G1 UBE2J2 UBE3D UBL3 UBTD2 UBXN2A UGT8 UHMK1 UIMC1 ULBP2 UNC5B UPRT UQCRB URI1 USE1 USP21 USP27X USP31 USP32 USP38 USP40 USP45 USP54 UTP14C UTP18 VAMP1 VASH1 VEGFA VPS37A VRK1 VRK2 WAPL WASHC4 WASHC5 WBP4 WDFY3 WDR20 WDR44 WDR45B WDR59 WDR64 WDR83 WDR89 WDSUB1 WHRN WNK1 WNK3 WSCD1 XPNPEP3 XPO1 XRCC2 YES1 YKT6 YPEL2 ZBED11 ZBED8 ZBTB1 ZBTB14 ZBTB20 ZBTB35 ZBTB37 ZBTB39 ZBTB44 ZBTB5 ZC3H10 ZC3H11A ZC3H12C ZC3H6 ZCCHC2 ZCCHC24 ZCCHC7 ZDHHC11 ZDHHC20 ZEB2 ZFAND4 ZFP14 ZFP2 ZFP3 ZFP37 ZFP41 ZFP62 ZFP90 ZFYVE19 ZHX2 ZKSCAN5 ZMYND11 ZMYND8 ZNF106 ZNF124 ZNF135 ZNF143 ZNF146 ZNF160 ZNF182 ZNF2 ZNF202 ZNF22 ZNF222 ZNF230 ZNF232 ZNF234 ZNF239 ZNF24 ZNF267 ZNF276 ZNF281 ZNF292 ZNF30 ZNF318 ZNF32 ZNF345 ZNF347 ZNF366 ZNF37A ZNF394 ZNF397 ZNF398 ZNF408 ZNF415 ZNF420 ZNF426 ZNF43 ZNF430 ZNF439 ZNF440 ZNF45 ZNF451 ZNF468 ZNF470 ZNF471 ZNF473 ZNF48 ZNF480 ZNF485 ZNF511 ZNF536 ZNF546 ZNF547 ZNF552 ZNF558 ZNF560 ZNF562 ZNF564 ZNF565 ZNF568 ZNF570 ZNF571 ZNF576 ZNF577 ZNF583 ZNF594 ZNF605 ZNF608 ZNF611 ZNF615 ZNF619 ZNF621 ZNF624 ZNF644 ZNF646 ZNF652 ZNF664 ZNF665 ZNF669 ZNF672 ZNF704 ZNF706 ZNF710 ZNF713 ZNF717 ZNF763 ZNF766 ZNF778 ZNF79 ZNF792 ZNF800 ZNF83 ZNF830 ZNF846 ZNF880 ZRSR2 ZSCAN21 ZZZ3
